Paper: PMC6778107
Gene lists read by software from the paper's tables and supplementary files (Rummagene). Names were converted to human gene symbols, whatever the organism studied; row order is not kept.

Column: 41598_2019_Article_50865.nxml--Gene_Symbol
Caption: tab Network in cBioPortal to demonstrate INHBA neighboring genes that were changed at top **1**  The type and frequency of INHBA neighbor gene alterations in HNSCC (cBioPortal)INHBAVCVR1VCVR1BBMP1GDNFMAP3K7HRASGDF6BMPSFKBP1A
Genes (7): MAP3K7 HRAS BMP1 INHBA GDF6 FKBP1A GDNF
